Paper: PMC12686531
Source: Rummagene, which extracts columns of genes from supplementary tables. Genes are given as human symbols even where the study used another organism, and not in the table's order.

Column: 41598_2025_Article_28657.nxml-Table_3-Parameter_3
Genes (8): POLR3H, RAX, RPL26, RPL27, RPL28, RPL29, RPL32, RPL34
